Source: Rummagene, which extracts columns of genes from supplementary tables. Genes are given as human symbols even where the study used another organism, and not in the table's order.

Genes (13): CYP2B6, CYP2C19, CYP2C9, CYP2D6, CYP3A4, CYP3A5, CYP4F2, DPYD, G6PD, NUDT15, SLCO1B1, TPMT, VKORC1
Column: nihms-2022400.nxml-Table_1-Gene

Genes (11): CYP2B6, CYP2C19, CYP2C9, CYP2D6, CYP3A5, DPYD, G6PD, NAT2, SLCO1B1, UGT1A1, YEATS4
Column: nihms-2022400.nxml-Table_2-Gene_s

Genes (13): CYP2B6, CYP2C19, CYP2C8, CYP2C9, CYP2D6, CYP3A4, CYP3A5, CYP4F2, DPYD, G6PD, NUDT15, SLCO1B1, TPMT
Column: nihms-2022400.nxml-Table_3-Pharmacogene

Paper: PMC11452286
